Gene lists read by software from the paper's tables and supplementary files (Rummagene). Names were converted to human gene symbols, whatever the organism studied; row order is not kept.

Genes (12): C7, NUCLEOLIN, TBL1XR1, C12orf57, C4A, C9, PLAC8, SUPT20H, C3, C6, C2, C5
Column: JIAS-15-17330.nxml--ID
Caption: were on the ART programme, while a few were on co-trimoxazole prophylaxis only (see **Table 1**)  Description of sampleC1C2C3C4C5C6C7C8C9C10C11C12C13C14C15C16C17C20C21C22C23

Paper: PMC3494166
